Paper: PMC11352112
Gene lists read by software from the paper's tables and supplementary files (Rummagene). Names were converted to human gene symbols, whatever the organism studied; row order is not kept.

Column: biomedicines-12-01825.nxml-Table_1-Gene
Genes (5): ADIPOQ IL10 IL18 IL6 TLR4
